Paper: PMC10746449
Source: Rummagene, which extracts columns of genes from supplementary tables. Genes are given as human symbols even where the study used another organism, and not in the table's order.

Column: mmc3.docx-0-Primers
Caption: Multimedia component 3
Genes (5): EGFR AKT3 PDK1 PGK1 GSTP1

Column: mmc2.csv--gene_id
Caption: Multimedia component 2
Genes (2106): GNL3 MAMDC2 DOP1B STPG4 CDKL2 NKTR COX16 SLC16A6 PBDC1 FN1 KRTAP2-3 PRMT6 MRPL32 RUNX1 MLLT3 AMOTL2 BUB1 SLC25A38 CREB5 SPAG9 TRMT61A KMT2C C6orf141 GPR160 NGFR KHDC1 ATRN NUDT19 ALDH6A1 TPPP RFX3 ODAD2 GPI SMIM29 PYM1 HSPA8 SIRPA ZMIZ1 LSM2 LBHD1 SUMO3 CALHM2 FAM91A1 FAT4 ZFHX3 CUTC HES1 CATSPER2 GRAMD1B MEX3A ZDHHC20 PLK2 NOP16 HSPA4L SMAD3 TLE6 SETMAR TMTC3 CENPF ABCA1 ITPKA PANK1 RPL9 SLFN5 THAP7 TUBB4B PDK3 FUOM KLRD1 RAMP1 POP7 PET100 RB1CC1 VCAN HMMR AKAP13 BCAM WNK1 DIPK1A ZBTB25 TOGARAM2 GBE1 TBC1D32 TWNK PLXNA2 HK1 DRD1 P4HA2 WNT9A DMRT1 ANP32B TNFAIP3 MGAT5 NEK10 TMC5 VGLL3 PARP9 EMILIN2 CUZD1 SLC5A6 FPGT TSPAN14 FBXL8 TACSTD2 SORT1 ZSWIM5 SHLD3 LPP SNAPC3 ODAD1 CDH8 RPS13 DYNC2I1 JARID2 ITGA1 MAP3K2 KRT7 ZMYND15 AMN NKX2-8 AHNAK2 GYS1 SACS CHDH MPV17L FGD3 XBP1 ATAD5 TBC1D8 CACNB4 PCSK5 LRP6 ACER3 KLF8 AFF4 NOTUM IL6R POU2F1 BCOR SMIM8 AKAP8 MTX3 SLX4 SMG1 TPH1 PRSS12 HYLS1 TNFRSF10D DTX3L AP4E1 MAMLD1 TFAP2E COMT ITGA6 SPR TTC22 CYP3A5 ATF6B PIGA MYH15 AGAP1 TNFRSF11A TNS4 RPS11 DHCR7 ATXN1 TMEM161B CD72 HR RITA1 SAMD3 C6orf132 DPYSL4 PRICKLE1 LHX5 KLRC4 DPM3 SMAP2 COL6A3 SNU13 FDFT1 JDP2 ZC3HC1 CMYA5 CXCL8 METTL18 USF3 KDM8 BTBD8 DMGDH AKAP6 CD274 BEST1 MYD88 UPK1A ATAD2B FANCB KIDINS220 GJB4 SCRN3 HAS3 DDIT3 NBPF20 SRSF2 TMEM212 DNASE1 SETD6 TIMM10 PADI2 KIF1B SLC16A14 CHCHD4 ITPRIPL2 STX1B LRGUK MAVS HAPLN2 STRBP HILPDA ADGRV1 DEPDC1 SERPING1 ATP6V0A1 ADSS2 RIMS2 MRPL12 PDE3A ZNF837 ZBED1 ZNF621 HLA-DPA1 DOP1A CEACAM19 KREMEN1 SEC14L5 ANKRD18A GINS2 BYSL TNFAIP8 ACP2 ATP5ME SKIL ELF3 MUC19 ACVR1C SLC6A20 PNMA2 DICER1 NHS CACYBP CCDC134 ADAMTS15 NMI CLDN3 SDR39U1 EGLN3 MORN1 ABTB2 LNPK CYP46A1 CCDC191 PDCD2L SHISA9 AGPAT5 FHIP1A IL20RA SERPINI1 LCOR MRPL23 NT5C3A NEMP1 ZNF701 GPX8 LSM7 ZNF19 GAN CABIN1 TANC2 ITGB1 IL17RD MIGA1 UNC13D TMEM125 TCN2 CDKN2D RLF BDNF IMPG2 FGD4 TRNT1 PSAT1 GNB3 GCLM ZNF654 MUC4 SRPX2 LAMP3 SLC39A4 UNC79 CA12 MRPL54 HDAC4 TENT5B EFCAB3 AMMECR1 PDP1 WDR27 IL27RA FAM241A ZNHIT6 ALKBH2 BANK1 BTBD6 TMSB4X NPIPB13 FBXL20 GSTK1 FAM227A MGAT4A RIOK3 TMT1B CFAP46 LANCL2 EVA1C PLEKHM3 APEX1 TMOD1 ZNF765 STN1 HECTD4 RFESD PCDHAC2 IL18BP STOX2 SPNS2 WDR31 MED12L TPK1 CCDC186 ABHD2 DENND4A AGFG2 ALPK1 UGGT1 TAFA3 FOXRED2 NEK1 FARP2 ZNF692 PLPPR4 PIAS1 MDP1 ARMC6 STIL CFAP251 AKAP11 FERMT1 SLC30A4 LSM10 ARHGAP26 ZFP36L1 MRTO4 TMEM131 TTC21A LRRIQ1 TFB2M GREB1L ZEB1 CORO1A CFAP44 DENND4C DES UACA NEDD9 NOS1AP E2F5 MBD5 S100A4 CRLS1 AASS FAIM PQBP1 KCNQ4 LYAR TRIM6 BIVM-ERCC5 SAP30 ZMYND19 KIF27 EXOC6B ZNF808 SLC16A10 SCAPER AMIGO2 PSMB10 WDR7 PLCH1 INPP5F ISYNA1 GLRX CREG2 RPS19BP1 BOD1L1 LNPEP ARSD IFRD2 ZNF417 ASAP2 PFKP CHRFAM7A FNDC3B ABTB3 GTF3C6 TMEM145 ITIH4 C2orf15 UNG TMEM216 C5AR1 ACAP2 MAP1A RBKS FOXF1 RPS27 SBNO1 DDIT4 RIMKLA ZBTB35 RGS2 PHF5A RBM20 NDUFA1 CNN3 HOXC8 FGF17 FIRRM GOLGA8J TBC1D10A TSEN15 BATF3 MAD2L1BP B3GALT5 ANKRD24 PTAR1 SQLE HMCN1 TMEM45A PDE4C ARID3A NOCT SPIN2B ZSWIM8 UQCC3 ZNF114 NHLRC2 NCMAP EIF5A2 ADIRF PLCXD2 TEX9 GAR1 UBR4 KIAA0319 PTK6 C19orf33 NRP1 CEP97 ADAM32 MCF2L2 SH3PXD2A SLC12A6 HOXA11 VPS13C N4BP3 CACNA1I FOSB MYBBP1A MCM5 RGPD8 PILRB ATP2A1 JCAD ANKFN1 RIC1 POLH KIF24 ZMYND11 MORC4 POMK TUT7 BIRC6 G6PD RRM2 FRAT2 DOCK3 ZNF219 SEMA3D PSD4 DIMT1 EPCAM GPRC5C FDX2 KDM4D POLQ LDLRAD4 NUTM2A RPP38 ADAMTS10 CHST15 RPL31 TGFB3 CCDC86 NEBL SLC1A3 FNIP2 PLPP1 ERV3-1 HSD11B2 SSBP2 ZNF619 SLC43A3 DRAXIN KCNK5 CLCF1 CEMIP2 COL17A1 SPOCD1 TOMM5 VPS13D AKR1E2 POTEI DNM3 PDE4B NR2C2 BCL11B SUN3 NOL6 GXYLT2 CHCHD5 USP9X DMKN ATP11B IFITM3 GATM FAM110C ADAMTSL3 CAPN3 RSPO1 CEP85L CRABP2 UPP1 PRKD3 GVQW3 GPER1 ZBTB37 ALYREF TET1 SEMA4B ST3GAL6 FBXW4 ZFC3H1 APOLD1 CDCA2 PCLO MMACHC GSTM2 RBM4B POLR3K DST PLLP KIF14 NCOA1 HIPK1 LY6E CHD9 SIPA1L2 STXBP5 PLAT IGF2BP3 ADNP LRRC32 PTPRJ AKT3 MT1X SLC5A3 TMEM107 H1-0 KLHL5 ZNF224 LACTB RANBP1 KLK5 SERPINE1 RPAP2 DLL4 MGAM NME1 CCDC71L SYNE4 EVA1B MICOS13 DNER TMEM86A ECM1 PTPDC1 PFKFB4 HYI BNIP3L TCP11L2 PLCE1 CPM LPCAT4 GNE GRHL3 GDPGP1 SCARB1 MAGI3 GPR155 STARD5 DRC12 MEPCE MGA PKN3 HEATR5B SYNPO2 CTRL POLR1C CENPX TLR1 DYSF KIAA1217 NPIPA6 TMEM126B TOP1MT ZNF367 TIMM9 ZCCHC12 UBN2 NLGN3 PLAG1 TOP2A SLC31A1 ABCC2 PCDHAC1 ARHGEF37 SETX MMAB UTRN TMEM139 APOOL RBMX CYP2R1 NFATC2 ZGLP1 STX1A ERCC6L2 KNL1 IFT70A TEX14 MUC16 SERPINF1 OR2A7 ANK2 RHOD EGLN1 AGO2 ZNF160 TRIM62 KCNIP3 SKAP2 RRS1 IL18R1 TXLNG ADAM19 POLN GOLGA8A APAF1 NFKBID ZNF852 BEND3 MRPS17 KDM4B FKBP15 KLRK1 TYW3 DGKH DXO STC2 GRK4 SYNE3 TNIP1 LCMT2 ZHX3 IGFBP3 KIF21B EFNA5 NFAT5 SEL1L NF1 MRPL15 SHB CORO1C HSFX1 HSBP1L1 ITSN2 PPM1L IRAG1 UBA6 RPL21 LPAR2 RCC1 IQCN ANKLE1 FNDC4 CEP350 TBC1D8B LHX4 UXT DPP7 PRADC1 MECOM ZNF485 AFF1 SYNE1 MAN1C1 LONRF2 TMPPE OPTN MYO9A CEP295 GSTCD SGPP2 BSN ZNF264 CLMB PLOD2 STS LIPT1 POLR3H PEG10 UBIAD1 GOLGA8N RNF220 DNLZ TRMT1 PRSS22 CAP2 SLC27A2 POLE4 CHRM4 BBOF1 MACROH2A2 PLK3 C1QTNF1 NREP KLF11 INPP5D ZBTB20 EPHX4 RAPH1 ATP10D EEIG2 TMTC2 KRT15 KLF5 SLC67A1 XKR9 GPAT3 PLEKHA4 NT5E ITPRIP H2BC5 WSB1 ARL4A MZT2B WDR74 SELENOP ATOH8 EXOG TMPRSS4 ERN1 PET117 AXDND1 PAX6 AAK1 MAPK15 TRPV6 FOXA1 YARS2 EFHC1 BNIP3 ATM B3GALT1 C21orf58 ZNHIT2 IMP4 ZNF608 LAMC1 POLR1H FOSL2 GRHL1 NQO1 GLI2 ACTA2 ZNF426 ERO1A TYW5 PDSS1 ARMH4 ABCA10 ZSCAN20 GRM4 CCDC137 FGFBP1 CDKL5 PDE2A NBEA LARGE1 ZNF441 GLIPR1 RILPL1 SCN3B INCENP CYP4F2 ARHGAP32 ITPR2 EPB41L2 FBXO15 MRPS12 KCTD16 TSPAN2 ZFYVE16 MKNK2 NRP2 PRDM1 CSKMT PGAM1 ZNF555 USE1 RELB BTAF1 BRSK1 NR2F2 RRP12 TNFRSF13C CENPI EPG5 RASGRP3 PIWIL2 MCM2 BEX3 LTV1 IGFBP6 ST6GALNAC2 ABCA12 POMZP3 SLC16A7 TMEM201 PSPC1 ZNF292 ADM5 HS3ST1 PRDM16 KIAA1958 KCTD11 LOXL4 DOCK4 C15orf61 EXOSC8 IFIT2 NEK8 CDCA3 VIM ATP7A SGO2 QTRT1 RYBP ST3GAL1 DHRSX NME1-NME2 MPP1 SLC46A3 PRKAA2 ALG1 RPA2 WDFY2 FEM1C CDCA7 PTCD2 RSPH1 ZNF397 COA7 NFKB2 INTU CDH1 NIPAL2 ZNF774 EIF4EBP2 NIP7 MAT1A MITF NACA RPS9 SEC22A SHLD1 TNFSF4 RORC CEP126 CXorf38 SYNJ1 EFNA1 DNMT3A PAM16 ZNF460 WDFY3 IL1RAPL1 TNS3 CPLANE2 BMAL1 MIDN GINS3 RPL26 PLA2G4B PER1 RICTOR TRIM9 TAF6L PPIF HMBOX1 E2F6 TEC PXK TTLL11 NCOR2 TRIM7 AMOT LAMA2 FRK LRATD2 NUDT17 STING1 NEURL1B IRS1 ETS1 SPATA6 SFXN4 DPY19L1 OVCA2 PLEKHH2 DNAJC2 TMEM35B PADI3 FKBPL LANCL3 SCN4B RNF157 NPR3 ZMAT1 SLC2A1 MIDEAS VGF AJM1 PHF23 ARMCX6 MSLN CRACDL MT2A CDKN1A AGO1 SPICE1 RECK POLR1G TIGD5 PCYOX1L SHPRH SLC16A5 TMOD2 ZBED2 ALG5 AFAP1L1 LYNX1 CIT HIF1AN TBC1D19 HSPB1 DCTPP1 SERPINA5 SACK1H PCDH7 RNASEL ZSWIM6 GJB3 RPL13A ZDBF2 PLBD2 NUFIP1 RB1 GJB5 P2RY1 P2RY2 ANKRD36 BMP4 FAM234B DUSP2 PKM PPP1R3E HGH1 SYT12 DRP2 CAVIN4 UBTF PLS3 DUSP1 ARHGEF3 ATF4 ZNF225 SERF1B JMJD4 UTP14A B4GALNT4 TET2 ARL14EPL UBR5 KRR1 CCDC12 ACAT2 OTUB2 L2HGDH HEMK1 CAV2 DYNC2H1 CCSER1 KCTD15 TXNRD1 CD33 HOXD8 HSPH1 ATOX1 LYSMD2 PDE5A ARK2C DUS3L ANKHD1 ZBED6 SPRY3 CLGN PAAF1 EEF1E1 NR4A1 SAMD10 EGFR TFCP2L1 C1S KLHL32 RNF24 CYB5R5 RIMS3 RGS9 N4BP2 FJX1 MYC C9orf72 FBXO48 IFIT5 ZNF697 PLCB2 KDM5A TLR6 IQUB RNF152 DDIT4L UQCC6 GCNT3 USP34 MSX2 SLC16A3 SELENOS ABCC9 RPP40 ST6GALNAC5 TAS2R4 CCBE1 C18orf54 CCNP SLC15A2 VAV1 PI15 DHCR24 KIF26B ZNF777 ICAM1 ARFGEF3 BDH2 MSH4 CYBRD1 NPHS1 ANK1 MAST4 YDJC EFNB2 RREB1 SLCO5A1 ZNF28 PLOD1 SAMTOR EEF1B2 MPST CBL SHCBP1 SLC49A4 GDF15 TRIM65 TPM1 SLC25A13 KLC1 ZNF461 MSMO1 FAM219B PLEKHG1 DEPTOR ALMS1 GUCY1A2 CCDC148 RBM15 H2BC4 ABCA5 MRPS15 NR6A1 F5 GRIK4 INSIG2 TTLL6 DUSP19 MTARC1 PLD1 NDRG1 CFAP20DC NOP53 CCSAP KCNIP2 DPF3 OLFML2A MAP3K6 ZFYVE1 NAALADL2 FSIP2 PFDN4 ANKZF1 KLHL11 NABP1 FBXO36 IRAK2 FOXC1 ENPP1 PCGF1 RCBTB2 NFASC ANKRA2 HIVEP2 HELZ TTC5 LRIT3 APBA1 SFXN2 LRP1B MRPL27 CNTN1 CST6 HJURP TNNT2 GPR15 GJA1 DBP JAZF1 RSKR CHMP4C RASEF ZBTB2 ITGAE NOP56 RADX CAVIN2 PCM1 TBXA2R SLC9A4 GATA3 SORBS3 THAP11 CAMK1D SESN3 THUMPD2 CDK5R2 PPRC1 HLA-DOA GPC3 MLST8 PAIP2B NPIPB8 CPEB4 XRRA1 ZNF138 TANC1 CDK5RAP3 EPHB3 PEAK1 DLX1 MAP2 KIAA1328 DUSP18 WNT16 CBR3 TRIM54 FLNB NR2C2AP WDR54 KRT23 HLCS ZNF699 DLGAP5 TMEM63A PRKDC C12orf57 ROCK2 OAS1 NDUFAF2 TRMT10C CTTNBP2NL SLC35F5 TAS2R5 PLXNA3 MARVELD3 ZFYVE28 SRR ASPM WTIP IGF2R HRK RAB30 FOXP2 LONRF3 ACHE EEA1 BMPR2 RNF213 KBTBD8 PPM1K ENPP5 MBNL3 CORIN ZNF483 ZNF202 SPAG7 MS4A15 PRDM8 TLCD1 DKC1 KCNN3 EBPL LIAT1 NT5C PTCH1 ISG20 GPR87 ZNF778 FXYD3 CENPE HUWE1 MORC2 LEAP2 ZNF845 CDKN2B MIB1 GPRIN3 HBG2 SLC35C1 ATP2B4 HYKK TFAP4 APOBEC3G COL3A1 RAET1E BIRC3 HYCC2 ADAMTS14 TOE1 SLC4A7 EXOC5 KLHL41 MAIP1 AK4 CREB3L2 ATF7IP2 PURA MCM7 ZNF503 DHRS3 SNRNP35 MKI67 ONECUT2 ANKRD37 NEB NR1H2 MIEF2 TMEM18 UCK2 NR3C2 POTEF RPL34 FGD6 PTGS2 SIGMAR1 DDI2 DNAI3 ANKRD18B COQ10A SPRYD4 HEG1 RPS15A SENP7 NUP35 ANKRD44 GPATCH11 USP35 ZNF784 STC1 PHLDB3 CBX5 WDPCP EIF3J SRSF7 VPS13B CPD DMXL1 IQGAP3 NR4A3 ZNF490 CCDC40 KDM4C DNAJB12 TENM3 ANKHD1-EIF4EBP3 PRMT1 PHF7 MYEOV HOXA9 SRGAP3 BID KGD4 TMEM97 OPHN1 NSMAF TNKS F10 PSMG3 CFAP70 PDZD8 USH1G IFIT3 ALG10B OR51B4 MTSS1 FABP6 ABCA3 CFAP43 VPS13A YJU2 IKZF2 RALGAPA1 POTEE EAF2 H2AZ1 POGLUT2 MRPS6 MYBL1 HERC3 LRRC37A3 PTS CYFIP2 NFKBIE TMA16 ATOSA PLEKHA2 SLC1A1 THEM6 NXT1 PGPEP1 TMCO4 ARHGAP24 LMBRD2 LRRC37A MCM8 KRT19 ABCA7 VANGL2 ASS1 ERVW-1 IFITM1 TIMCC DNAAF2 NPHP3 SERINC5 STRN TNFSF18 DENND3 DENND2C QSOX1 DZIP3 CAV1 IL12A ALDH3B1 CDX2 UVSSA MOSPD1 HOXC4 GPSM2 IER5L LIN7A ADAT3 KIFAP3 MRPS26 LYRM4 SLC38A5 PHC2 KDM1B LPIN2 EML5 STX17 MAP1B CEBPD RELCH PTRH2 LYRM9 IGSF9 BHLHE41 CYRIA RNF135 CCP110 GRIK5 SYP MKX TGFB1I1 TINAGL1 OTUD7A LRP2BP OGFOD3 SSNA1 CAMSAP2 A2M IL17RB DNPH1 LTBP1 ZNF581 ESPL1 HTT ACSL5 SCUBE1 TSPAN1 MRPL57 KTI12 TNIK EOLA1 CYSRT1 ALDH1L2 RPL36A PAG1 GOLGA8K INTS6L ZNF530 MYO10 TRIB1 OPLAH SLC2A13 FOXN3 PIK3IP1 TAOK1 ZNF579 THOC6 HOXA13 TBC1D16 RSPO4 PGGHG TP53INP1 SLC19A1 ZNF211 CD83 CPLANE1 NKD1 DDB2 SLC25A27 RPL39 ABCG2 TRPM2 PLAUR MYO5A FER DPH2 LRBA LYPD5 CEP57L1 SPTBN1 AGAP9 GLIPR1L2 CHST11 RUNDC3B DMBX1 DACT3 CIP2A TCP11L1 CDKN3 CXCL1 ZNF254 HCN2 PCED1B RPS6 MCM6 CD55 RGP1 LRP1 H2AC6 SCAI GSR NNT ANKRD12 IMPDH2 ANGPT2 TIMM8B SFPQ PRKACB SEMA3A STX11 PPIL1 RALGAPA2 ANLN SMAGP SPP1 PPP1R35 AP1AR GAS2L3 PLEKHO1 NCOR1 S100A3 TMEM144 ZNF805 BDKRB2 COL5A2 IFITM2 NR2F1 ABCB6 TNRC6B MYOM1 GOLGA8O RIOX2 KCNJ15 SACK1B USP32 CCN1 KDM3A LEKR1 SMPD1 CBFA2T2 ANXA10 SUSD2 MCTP2 NKX2-1 UBE4A NEK5 ACBD7 ANXA3 TBX6 NPR2 IQCH SGK1 HSPG2 SORL1 KLK8 AMOTL1 SLC4A3 USF2 CHCHD1 S100A6 RNMT ZNF678 JTB RGCC IL18 KLK10 CYLD PGAP1 HERC1 TNRC6C TFRC IFT80 HOXC13 HCFC2 JUNB HOOK3 TMC4 CCDC102A RPL17 MNMIP1 SLC9B2 RTKN2 NXPE3 SRM FMN1 LIFR CCDC15 POLE3 EPOR JADE2 TNFRSF9 SYDE2 FAM228B GLIS3 PRIMA1 SDC4 C6orf163 FLRT3 TOMM6 AJUBA OAS3 SNTB2 HS6ST2 ZNF169 SLCO1B3 ABHD8 C1orf216 LMLN CYSLTR1 NCR3LG1 ABCG1 SYNJ2BP BMF GAPDH PHF11 DOCK11 TUBB3 MAP3K1 TRAF1 ZNF558 TNFRSF12A RPS8 SIRT2 PUS7L RAB3B IRF7 MCM3 GPANK1 ENTPD7 CKAP2L MID1IP1 CCDC9B ZBTB45 EFR3B PPP1R3B MALL FRRS1 SLC4A8 ZXDC TMEM229B CARF GCLC FGGY DHRS2 PPP4R4 LGALS3 EPC2 OSGIN1 POFUT4 BDP1 BLTP1 NPTXR SSH2 LIPE TSGA10 NAV2 AIFM3 SLC25A26 FANK1 FRY ANGPTL4 IGSF3 ZNF525 JMJD1C STARD9 SAMD9 SLC43A2 ERCC6 PSD3 ADM ERBB4 XYLB RAPGEF4 SMCR8 S100A2 MTHFS PMF1 SLC27A5 HSPBAP1 MIPOL1 DUT HSD3B7 AHNAK SLC9A7 ADD3 PTRHD1 EPM2A COL4A6 KALRN SVIL PRR11 SSC4D PDK1 DKK1 ZNF577 ARL17A NOTCH2 TCAF2 EME1 SRSF3 RUMY4 TP53INP2 SNRPD1 ZC3HAV1L C1QBP ZNF724 ZP3 FOLR1 HOXB7 ZBED3 FAT1 RPS25 PGBD2 CRISPLD2 BHLHE40 DNAJA1 MRTFB RPL30 XPNPEP1 MPP7 NOP58 HOMER2 SLC4A5 CCDC171 REL ZZEF1 KRT20 TVP23C PITX3 FKRP CLOCK H2BC21 SAMD11 DBI PARP15 SOCS6 ITGB8 SLC38A2 NEU3 PPFIA4 ID2 CFI CC2D2A SORD ESAM MACROD1 CHAC1 LYST TMEM150A CDKN2C TMED1 PALD1 ZFAND2B CYP51A1 SYNJ2 MACF1 CCDC88A CDK3 GBP2 RPUSD2 CCDC144A WNT10B FMO4 RASSF6 GDA MUC12 RASGRF1 LTBR CBLB SMPDL3A ITGA2 TGFA CXCR4 CABLES1 MON2 SLC6A9 RPS27A ANKRD36C ZNF221 SRRT SLC20A1 PGK1 AK9 SLX4IP LTBP2 NUCLEOLIN ALG10 TAB3 GPR135 KRABD2 TMEM150C NEGR1 EXOSC4 EXOSC5 RNPC3 ZIC5 HK2 PDE11A HELB SRSF6 URGCP TIFA PCNX2 IRX4 ATP7B OVGP1 SLC17A5 APLF EPN3 RRAGD PLA2G4C TLN2 CEBPA NGLY1 HDGF UNC13A SLC36A1 SULT1B1 DNAH10 PAK1IP1 CAPRIN2 MYCBP2 ABCB1 MRPL20 ID3 HSPE1 RCN1 NCAM1 P2RY11 PWWP2B METTL1 GALNS KRCC1 SACK1D TNFRSF18 SCLY SEC14L2 FRYL NES COL9A2 KMT2A PDZD2 CACNA1G FRAS1 SORBS1 IGSF9B ASTN2 STON2 SSH3 HOMER3 CA8 NHP2 SQSTM1 TMEM109 ELL2 NCOA5 MALT1 TRIM56 ILDR2 BCLAF3 HEATR5A NDUFAF4 RBM44 ATP9B EBF3 ZGRF1 PIP4P2 CLIC2 PCSK9 TM7SF3 HNRNPDL CNTNAP3 EGR3 RPL22L1 GARIN5A MCC SLC60A2 FAM162A PRKCA CASTOR1 PUS1 ZNF780B SLC29A2 ZNF365 POLK LRR1 TMEM8B GALNT13 MARCHF3 ZNF445 GLG1 PDF TMCC2 ZBBX SGO1 RPS23 PLEKHD1 SCN8A CEP152 BBX ZFP36 RAPGEF6 NBEAL1 PHOSPHO1 INVS IDI1 CD22 SPG11 NOP2 VPS72 MGAM2 PHLDB2 MCAT E2F1 LAMC2 CKAP5 BRWD1 RPL24 TEAD1 NIPAL3 STAT4 SNCG PDGFB ITPR1 ZNF484 SYTL2 CPEB2 RTL5 HHAT GPATCH2L MDGA1 BST2 B4GALT2 RGS4 AVEN VAMP1 RPL27A PIGN CLHC1 KEAP1 XPR1 CDCP1 EBP ULK4 C4orf36 MIMS1 ROR1 HIPK2 HLA-DPB1 MLKL TTC21B PPP1R12B ZNF550 MT1E ARHGAP31 MOB3A C5orf63 PRR22 RELL1 COL8A1 DNAI1 MEAK7 MPDU1 BRIX1 TNNC1 ZSCAN30 IL1RAP PLEKHA8 NFKBIZ CEP290 MID2 CRY2 EBF2 BCL2L1 MRPL48 HOXA1 TMC8 PXDN STXBP4 PNO1 DNAH6 SLC2A3 LAMA3 CAPN5 TPBG IFT172 SERPINA3 TRIP6 UFC1 GPATCH4 ANTXR2 EBNA1BP2 DNHD1 FPGT-TNNI3K SNORC DDHD1 PIGC DYNC1H1 CNTNAP1 KIAA0825 UBR1 ABRACL FDXACB1 RARG YEATS2 GRIK2 SERTAD1 DMXL2 ZNF611 ALOXE3 MYO1E RBPJ PLCB4 ATG12 CMTM3 MYO7A TM4SF18 KIAA0408 ALDOA LTN1 SHC2 UQCC2 ZNF573 NTHL1 CLTCL1 CASZ1 XRN1 ZNF91 SREBF2 DNAI4 KRT13 EFEMP2 ALAS1 B3GLCT ALOX5 ELF1 PGBD4 KSR2 DAAM1 TRIOBP COA6 LGALS1 TEN1 LTAP1 POLR2J2 CFB RPL22 SMARCA2 IL10RA DISP2 NCOA3 TUBA8 PRRG4 TOR1A HPCAL1 PEMT FLNA TCEANC2 DCDC1 DNMBP MCIDAS ZNF81 SPHK2 RPL23 FDPS NME4 APOL6 IL15RA USP6NL P4HA1 MPHOSPH9 TMEM200B ARMC7 TTBK2 ANKRD26 CMPK2 EDEM3 KRT80 LDHA DENND1B IFT27 NUP62CL KLHL30 WDR46 KAT2B NIBAN1

Column: mmc2.csv--gene_name
Caption: Multimedia component 2
Genes (2148): SLC6A9 COL4A6 DNAH10 KNL1 UNG TIMCC THOC6 CLDN3 KHDC1 KIAA1217 NUDT19 MORN1 CYP2R1 FEM1C PDE4B VPS13C DHRS2 PANK1 MON2 RCC1 TTC5 SLC4A8 COX16 VGLL3 PHOSPHO1 NKX2-1 NSMAF GINS3 LTB4R2 PAAF1 GPR87 PDF NEDD9 SPTBN1 NOP58 IGSF9B MT-ND3 MGAM TANC2 PAX6 CFAP44 GNE GALNS PTRHD1 SLC30A4 CDKN3 TRMT1 LNPK ZNF777 ADM5 MYCBP2 TLCD1 MAPK15 ZNF202 BCAM BMPR2 MUC19 HLA-DOA ZNF573 ALYREF CDH1 MKX HSPB1 CUTC POTEF ZNF530 HBG2 LYPD5 UBIAD1 TMEM131 S100A3 JMJD1C ZC3HAV1L EXOG FBXW4 ZNF138 NRP2 NOL6 AMN TRIOBP RBPJ ST3GAL1 CCDC137 ZNF837 KLK10 ZFP41 LARGE1 SNORC OR51B5 ALDH3B1 CKAP5 POLE3 DOP1B BID ANKZF1 CPD USP9X RGS9 KLHL30 TRIM7 NXT1 MCM2 ANKRD18A ANKHD1-EIF4EBP3 CCDC134 ZMYND11 KDM4C LRRC32 IL1RAP APBA1 GPI UNC13A SLC1A1 DOCK4 UQCC6 EFNA1 STARD5 OTUB2 UPP1 NBPF14 SAMTOR FKBPL PLAG1 MACROH2A2 HCFC2 CAVIN4 OAS1 ZFP36 PLPPR4 KLC1 PAK1IP1 UNC13D CRLS1 CMPK2 TOP1MT RPP38 EBF3 HIVEP2 SIRT2 PRADC1 APAF1 CYB5R5 ZNF445 CBL RPL30 CREG2 IFT172 RPL22L1 DRC12 POLH NEBL FHIP1A HMCN1 ARL4A RBM15 TMEM139 SNRNP35 PEAK1 ATP2B4 CHRM4 KIF14 BSN UGGT1 PLCH1 SLC35E2B EIF5A2 AFF4 CLTCL1 ANKRD18B ODAD1 MORC2 MAP1B HOXA13 KRABD2 BMAL1 SQSTM1 ZMIZ1 SCARB1 TNFRSF12A DDIT3 ACER3 MIPOL1 ARL14EPL IFITM3 PRDM8 KLF11 RPL24 NCOA1 SLC25A26 HERC3 DUSP2 RUNDC3B REL OR2A7 CYP4F2 LTAP1 SHB SACK1H CYP46A1 HES1 CCDC88A JMJD4 UBE4A LCMT2 LYNX1 PLD1 TENM3 TSPAN14 TYW5 HOXC13 RNF135 STARD9 WTIP ADAM19 MEAK7 KLF5 YJU2 DOP1A WNT16 FOXA1 SLC35C1 L2HGDH ALMS1 RADX BNIP3 KLHL5 EPM2A SPP1 IRAG1 WDR31 RSKR SREBF2 TIGD5 IQCH RGS4 ALDH6A1 ARID3A ACHE ZNF780B PPP1R35 GJB3 PLCB2 CCDC15 NT5E FAM241A FLNB SEMA3A DST FAT4 SMPD1 FBXO15 CA8 MRPL20 TP53INP1 RECK NCOR2 GPC3 PTCH1 DMGDH TFAP2E CEP85L ZNF558 OVCA2 RITA1 SPG11 PLCB4 SERPINA5 SPRYD4 MLLT3 HTT ZGRF1 SNTB2 TPBG TRIP6 TNFRSF13C HOXA9 NREP TTBK2 KAT2B BTBD6 KIF24 KSR2 SFXN2 MUC4 TMED1 DGKH KREMEN1 EXOSC8 PAGR1 POLR1H FOLR1 ANKHD1 TOE1 MMP28 INTU DOCK3 BBOF1 SPNS2 SOCS7 KEAP1 AREG CCN1 E2F1 ZFYVE1 MMAB TBC1D8 RCC1L MPV17L SHLD3 ZNF483 CC2D2A SSNA1 RPAP2 NR3C2 INPP5F EXOSC5 BEST1 CHAC1 ACAT2 IFRD2 ETS1 IL15RA RNF24 ST6GALNAC5 CIT VPS72 NCOA5 GATM TCP11L1 UXT TMEM145 PDP1 FAT1 ITPRIP GRHL1 UQCC2 TP53INP2 SHPRH ALG10B ZBTB20 SPR RIMKLA ZNF608 NRP1 TRPV6 BNIP3L TMA16 MOB3A PPIF TUBA8 ADAT3 RPL31 GSTK1 PGPEP1 PMF1 IL12A ABTB2 SLC16A6 OPHN1 FNDC4 PDZD2 DMRT1 MCM3 SLC2A3 ST3GAL6 SERINC5 ATOH8 TNFRSF10D MT1X KLK5 AJM1 HEMK1 KLRD1 BMP4 OPLAH SPICE1 FOXF1 PDE11A DHCR7 CHCHD4 RBMX AGAP1 MRPL15 ZNF365 RRS1 UACA TM7SF3 FOSB ATXN1 POLR2J2 PDE2A LYST TLR6 UBTF LONRF3 PLXNA2 IFT70A EEF1E1 SYDE2 ANKRD26 TEN1 SLC1A3 RPP40 SAMD9 TNS4 FLNA NHP2 ATG12 INVS TAFA3 NOTCH2 TMPPE LRBA FOXN3 RFX3 COMT GJB5 ISYNA1 CENPF MSLN LIN7A MT2A C19orf33 ZNHIT2 FOXC1 FJX1 PCM1 HLCS DUSP1 MRPS12 HOXC4 ABCB6 GLG1 DIMT1 TFB2M FKRP SAP30 ZFYVE16 TLE6 ZNF397 TCN2 GCNT3 EFNA5 COQ10A CORO1C DENND4A ARSD C18orf54 RIMS2 GBP2 EGLN3 SDR39U1 DNAJB12 DNAJC2 WDFY3 PLOD1 AGO1 CPLANE1 TMC4 FRY H4C15 ZFHX3 HSFX1 MT1E VANGL2 SEMA3D KDM4D PET100 SCLY ZHX3 CBLB RREB1 EBPL KIFAP3 S100A6 QSOX1 PET117 ZNF579 SACK1B MSMO1 NPHS1 MACROD1 GPER1 SRM SUMO3 PIGC CTTNBP2NL TFAP4 BRSK1 MCIDAS IMPDH2 DNAAF2 FANK1 SRR MRPL27 KCNK5 CYRIA TNFSF18 ERN1 ATF4 IFITM1 RASEF PPM1K ZNF550 NKTR P2RY11 SSC4D IRS1 SLC38A5 CCDC86 LYSMD2 JTB ASAP2 PXK PNO1 TRIM56 KIF27 GDA LAMC2 RASSF6 NOCT SLC67A1 FGD4 IL20RA ZNF692 RDM1 DHCR24 GATA3 DKC1 ALOXE3 STX1B GRM4 BCL11B EPCAM MNMIP1 ZNF697 WDR54 MRPL32 ANXA10 GRIK4 SSH2 POLR3K TRIM65 TRMT10C ZNF169 TAOK1 DMKN UBN2 ZBTB25 ABCA3 MID1IP1 MARCHF3 SLC25A13 FOSL2 STOX2 RAPH1 PLPP1 ZNHIT6 DCDC1 CCDC71L PTRH2 MYBBP1A SOD2 EML5 FBXO36 TMT1B NKX2-8 LMBRD2 UCK2 PGBD2 SCUBE1 SLC27A2 EOLA1 USH1G MT-CO3 TINAGL1 IQGAP3 BCL2L1 ZNF845 SLX4IP CNTN1 ALDOA H2BC5 PSAT1 RPL36A LNPEP MYD88 DES MZT2B PHLDB3 ZNF91 RLF TXLNG GALNT13 S100A4 SLCO5A1 PCDHAC1 RANBP1 CDK5RAP3 COL5A2 CHDH METTL1 KIAA0319 RIC1 HOXA11 UBR4 NOP2 DPY19L1 SMCR8 ERV3-1 MECOM ZNF577 KLRC3 AK9 TMC5 GRK4 AFAP1L1 FLRT3 STS CEACAM19 HSPG2 MIGA1 SAMD10 TRIM54 ANKRD44 A2M C9orf72 ZBTB35 RRM2 MGAT5 LYRM4 UNC79 ITGA1 ISG20 PTPRJ JCAD FRK ENPP1 SLC15A2 MAMDC2 ZXDC JUNB PLA2G4B YEATS2 PRKCA FAM234B NR1H2 CDKL2 SLC9A7 SERPING1 ALPK1 ALAS1 PPRC1 MRPS21 VPS13B LGALS1 PADI3 ZNF490 PIGW WNT9A HHAT NIPAL3 LIFR KLHL41 HEATR5B SSH3 TNFAIP3 ATRN HOOK3 GRHL3 GNL3 MBD5 CCDC171 DNAI1 ZNF460 ZMYND15 RPS8 CCP110 UFC1 RALGAPA1 TLN2 RAMP1 TTC21A SORT1 SFPQ RPL22 NIP7 LPIN2 ANKRD12 SEMA4B LEKR1 SNCG TOMM6 C6orf163 ATOSA RELCH TPM1 CEP126 HSPBAP1 IFIT3 ZSWIM6 KLRK1 TMSB4X NHS ELL2 PTPDC1 GLIS3 PIWIL2 NBPF9 MYO5A CAVIN2 C1QTNF1 POMK PUS1 ADGRV1 C12orf57 ODAD2 TBC1D32 P2RY1 HRK ATM PWWP2B B3GALT1 CASZ1 C1orf216 TGFA KRT7 MT-ND6 NIPAL2 LEAP2 SPATA6 ABCA10 MYBL1 ITSN2 EEF1B2 TACSTD2 G6PD ESPL1 MYH15 ANKRD37 NPR2 RGP1 EPG5 CD22 MKI67 SYNE1 CFAP43 CAMSAP2 NIBAN1 GSR BANK1 ZNF254 PPP1R12B ZZEF1 CSKMT MAP2 AKAP13 SUSD2 TM4SF18 SCRN3 SQLE GLIPR1 NXPE3 GPRIN3 SLC6A20 SELENOP ELF1 B3GALT5 RELB BOD1L1 SYTL2 CARF EBP MAN1C1 CDKN2D NR2F2 SORL1 F5 RAET1E EPB41L2 ZNF701 HOXA1 TBXA2R TAB3 POGLUT2 KRT15 IGF2R SMIM29 SNAPC3 LCOR ANP32B CPEB4 IGFBP3 NME1 C5AR1 ANTXR2 KCNIP2 ZNF678 KIDINS220 LGALS3 ACVR1C AGFG2 LTBR RUMY4 CHRFAM7A SYP CCDC9B ICAM1 GREB1L FOXRED2 NCOR1 MT-ATP6 TNFRSF9 EFR3B ZNF699 PRDM1 PER1 YARS2 PLEKHA4 DLGAP5 GPRC5C HYLS1 ERBB4 AKAP8 COL17A1 AASS GOLGA8K LSM2 NPR3 DEPTOR MRPL54 TTLL6 ANGPT2 EXOC5 ZNF367 DICER1 FRRS1 EGFR CLIC2 LOXL4 ZNF417 EXOC6B SPOCD1 POP7 KRCC1 NAALADL2 SLC43A2 ZNF114 FCGBP PTAR1 STPG4 EAF2 VPS13A PTK6 HLA-DPB1 POMZP3 ARHGEF37 DMXL2 PLEKHH2 CHST11 LANCL3 IL10RA PPP4R4 LACTB DCTPP1 SLC43A3 MCC HILPDA AK4 FARP2 CEP57L1 SLFN5 SGPP2 ATP5ME SOCS6 POFUT4 GYS1 AMMECR1 SHC2 AMIGO2 ALOX5 MYC CRISPLD2 MRPL12 RBM44 CCDC102A NDUFAF2 FAM162A TNNT2 CEP295 HELB NCAM1 KRT13 ALG10 CEP290 EDEM3 IDI1 CDKL5 ZFP36L1 WDFY2 DNMBP ABHD2 SCN4B NPTXR BDKRB2 PRKDC ZBTB37 IGF2BP3 DNAJA1 RNF213 RNF152 SERPINF1 RB1CC1 TEX9 ELF3 ATF7IP2 FKBP15 HAPLN2 VAMP1 GSTCD ZBTB2 ALKBH2 PRMT1 CCNQ LIAT1 EPHB3 ARL17A PILRB SDC4 SSBP2 SEC22A ACAP2 EVA1C PFKP UPK1A DBI NGLY1 PRR22 XRN1 C6orf132 TMEM161B PLA2G4C TBX6 TET1 QTRT1 ZNF211 ANKRD36 ANK1 MIEF2 SETD6 MPDU1 ARHGAP42 CFAP46 TNIP1 CATSPER2 ALG1 EPPK1 ZNF461 BEND3 PRKD3 PPFIA4 MRM1 PPP1R3E BDNF LANCL2 ACTA2 PHF5A GOLGA8A STING1 CAV2 SRSF6 CD83 PHF7 WDR27 KIF26B CDCP1 DYNC2I1 SLC9A4 CHTF8 METTL18 DPF3 H2BC21 CENPE RICTOR DBP ZFAND2B MCF2L2 SLC36A1 FGF17 FNIP2 LONRF2 TOP2A SPAG9 LIPT1 RNF157 MT-ATP8 POLR1C AMOTL2 NEK8 MPST USF3 IMPG2 PEMT DXO ESAM MAMLD1 AJUBA ARHGAP26 GPR179 E2F6 NFKBIZ WDR7 RGS2 PHLDB2 RRP12 HERC1 PSD3 SUN3 KIAA1328 UVSSA ZNF160 PPP1R3B IFIT2 RNASEL HSPE1 DENND3 POLR3H PGAP1 TRMT61A UBA6 PLOD2 TMEM126B PGGHG SLC16A5 PRSS22 EBNA1BP2 DUS3L ATP9B NUCLEOLIN WNK1 MRPS15 PIAS1 FRYL RPL26 AIFM3 CCDC148 ABCG1 PCSK5 UTP14A MIB1 KLHL32 VPS13D NEGR1 CISD3 ZBED2 NQO1 SORBS3 NEK10 TBC1D3H SGK1 VAV1 TRIM6 ZC3HC1 LRP1 PKM MMACHC IRX4 FUOM GOLGA8N NMI GOLGA8J LAMP3 KRT80 NBPF11 RILPL1 ROR1 ARHGEF3 CRABP2 C2orf81 MCAT GRIK5 STRBP PDGFB DUSP19 TOMM5 LMLN RSPH1 CCSAP CYSRT1 DNHD1 FAM110C MCTP2 DMBX1 CXCL8 RUNX1 CDX2 CLOCK HDAC4 LDHA RGCC SLC46A3 CUZD1 HJURP PRKAA2 FAIM PCNX2 FMN1 WDR46 SLC25A27 SULT1B1 IL17RD CACNB4 TMEM45A IQCN SERPINE1 CALHM2 CAPN5 CRYBG3 AKT3 TBC1D3C HK2 INTS6L SLC16A10 ZBED1 KRR1 TMEM212 SETX ATP10D SAMD3 PPM1L HECTD4 CFI NTHL1 AMOT MPP1 ECM1 TBC1D8B TMOD1 TRIM9 ARHGAP32 RIMS3 KIF21B ZNF784 NEU3 DNER CYP3A5 BEX3 PLLP LYAR ZNF619 PDK3 STON2 COL3A1 RPS23 CREB5 NKD1 FXYD3 TMEM125 ATF6B LRRIQ1 ATOX1 FBXL8 NUTM2A GNB3 ID3 ALDH1L2 LTV1 TIMM9 SAMD11 CIP2A DLL4 NOP16 ZNF621 PRDM16 CCDC144A SKIL NOX5 UBR1 TNRC6C CPM RSPO1 HMBOX1 ABRACL HSPH1 OLFML2A SLC19A1 ZGLP1 PSD4 MCM8 GSTM2 POLE4 BBX ADAMTSL3 AKAP6 EIF3J H4C14 TAS2R14 NUDT17 EPHX4 ROCK2 RBM20 GINS2 COA6 PGK1 RPL9 RPL17 ANKRD36C TNIK BRIX1 INPP5D SIPA1L2 RPL39 SPIN2B CDK3 OPTN ADAMTS14 CEP97 CHD9 SYNE3 CLMB DHRSX ATP7A FNDC3B NR2F1 ZNF503 TGFB3 MYO7A RPS27 ANKRD24 HSBP1L1 SLC39A4 C1QBP SRGAP3 TIMM10 TUBB3 PLS3 ZSCAN20 SGO1 MYOM1 COL8A1 SERPINA3 SHCBP1 STRN TMEM144 NEK1 THUMPD2 TIMM8B DNM3 ITPKA KCNJ15 SLC38A2 MRPS26 HS3ST1 ZBED3 NEMP1 YDJC IL1RAPL1 TFRC CBFA2T2 PLBD2 KIAA0825 CDCA3 LRP6 PRAG1 TMCC2 TRIM62 PDE3A GLIPR1L2 RTL5 GPR135 HMMR SCAPER ZNF219 ITPR1 ZNF778 AHNAK2 GJB4 SLC12A6 INCENP AKR1E2 TMEM150A C15orf61 CACNA1G DNASE1 NPHP3 MALL PIP4P2 MTSS1 CDK5R2 TMEM229B ERCC6L2 CACYBP XPNPEP1 CAPN3 DIPK1A MYO18A MEPCE MPHOSPH9 ADSS2 ASPM PCYOX1L ZNF724 LRRC37A3 CAV1 PHC2 ARMC6 BRWD1 RBKS SACK1D HGH1 TEC PYM1 IRAK2 LTN1 HSPA4L RHOD CEP152 CXCR4 TMEM216 ERO1A CEP350 RNPC3 RAB30 MT-ND2 MAP3K1 SHLD1 RPS13 PLK3 MAT1A PHF11 DNAH6 PARP15 PLEKHA2 WSB1 FGFBP1 IFT80 ARMC7 PAM16 LAMA3 LPP SLC49A4 ZNF808 DUT SNRPD1 NT5C CASTOR1 PAG1 ITIH4 TIFA CBR3 MT-CO2 EGR3 EFCAB3 JADE2 MRTO4 ZNF264 NFAT5 PDCD2L CPEB2 SCAI HELZ UBR5 RBM4B FPGT LRGUK MTARC1 IGSF9 CFAP70 PTGS2 MAGI3 KMT2C TBC1D19 CEBPA ILDR2 DAAM1 RNMT OAS3 KIAA0408 TSGA10 THAP7 CDCA2 TMEM200B XRRA1 NCMAP BIRC3 SLC5A3 EME1 HS6ST2 FERMT1 PLXNA3 TRNT1 PIGA MRPL57 CNTNAP3 LRP2BP FMO4 BATF3 STXBP4 PBDC1 PLEKHD1 HYCC2 PLAUR EGLN1 AVEN FIRRM USP32 CORIN ANKRA2 POLK GPSM2 SFXN4 MYO10 SEL1L HCN2 MKNK2 TMPRSS4 ERVW-1 TMEM86A SPAG7 CPLANE2 DACT3 EFEMP2 ASS1 NGFR RPL21 CYLD SCN8A ZNF485 FGD6 GPATCH11 TMTC2 CNTNAP1 CCDC40 ZNF221 ZNF81 CD72 TYW3 ZNF555 ATP2A1 B4GALT2 ABCG2 PTS CCDC186 INSIG2 NFKBIE TAS2R5 FAM227A STN1 LPCAT4 MYO1E FBXL20 PALD1 SENP7 KIAA1958 NUP35 KDM3A SLC16A14 GAPDH TGFB1I1 TPK1 CAPRIN2 EBF2 MTX3 LSM7 NBPF8 NES HYKK PRRG4 GCLC ITGB1 ARMH4 RASGRP3 NPIPB8 PUS7L ZNF654 LRP1B TSEN15 RORC N4BP3 PCLO HOXD8 CREB3L2 PFDN4 GARIN5A WDR74 PLAT TENT5B CCNP IGSF3 CDKN2C TET2 TAF6L FABP6 FDFT1 KIF1B TCEANC2 NR4A1 PQBP1 FBXO48 LY6E SLC27A5 ABCB1 N4BP2 RB1 GPANK1 ZMAT1 RPS9 CDCA7 EFNB2 USP6NL ABCC2 DDB2 PIGN PXDN ITGB8 NEK5 CABLES1 FDPS MALT1 PRSS12 XBP1 XKR9 C6orf141 GPATCH2L HIPK1 SIRPA ATP6V0A1 ATAD2B ITGA6 JARID2 JDP2 FAM228B DENND1B IL18 ATAD5 RPA2 TNFRSF11A KLK8 H2AC6 ATP7B CD274 SYNJ2BP MSH4 TRPM2 TXNRD1 CST6 SLC2A1 FRAT2 KCNQ4 CCBE1 F11R KRT19 F10 NUP62CL NFASC CORO1A TNNC1 AMOTL1 STX11 DKK1 CRACDL URGCP SLC4A7 CACNA1I TMEM107 CYBRD1 DEPDC1 CYFIP2 GDPGP1 RASGRF1 TBC1D10A P2RY2 ZNF225 CENPI TNFRSF18 PTCD2 LPAR2 KDM5A AKAP11 DDI2 ZFC3H1 DYSF S100A2 DZIP3 MYEOV DTX3L FAM91A1 IGFBP6 EMILIN2 APOOL SVIL MLST8 TMTC3 PCED1B FGD3 KDM8 FDXACB1 SLC20A1 DNLZ AXDND1 SLC2A13 DNAI4 NBEAL1 EIF4EBP2 SMIM8 TNFAIP8 BHLHE41 ZBED6 TOGARAM2 ZNF805 CHCHD1 ITGA2 ZNF525 SMAGP ATP11B MRPL48 PSMB10 NOS1AP B3GLCT TMEM35B DRAXIN MIMS1 SYNE4 LSM10 GBE1 TAS2R4 NDUFB8 SLX4 NR2C2AP SLC5A6 NFATC2 PSMG3 LYRM9 MAVS KDM1B TMEM18 PAIP2B EXOSC4 EEIG2 POU2F1 ZNF292 DNMT3A RPS27A CHST15 RPS25 SPRY3 GPX8 SLC16A7 SLC17A5 NEURL1B PLCXD2 CFAP251 POLN KDM4B RGPD8 MT-CYB KTI12 ZNF765 ALG5 PLEKHG1 HSD11B2 NR2C2 RPL27A TNKS PLEKHA8 CFAP20DC MITF RPUSD2 BYSL ADIRF PDK1 IFT27 ARFGEF3 LHX5 NAV2 MLKL GRIK2 HR GPATCH4 ZEB1 CDKN1A RRAGD APLF JAZF1 CRY2 THEM6 PSPC1 TEX14 POLQ PDSS1 GLI2 C1S HNRNPDL C5orf63 PNMA2 LRR1 DHRS3 IFIT5 DNPH1 SACS POLR1G GAN OVGP1 MGAT4A ABCA7 RYBP MAST4 PGBD4 DPP7 RPL23 CKAP2L LTBP1 ZMYND19 ZDBF2 ZBTB45 CYP51A1 PCDHAC2 CD55 ACP2 BDH2 MICAL2 PGAM1 RPS15A MYO9A STXBP5 NFKBID GUCY1A2 MID2 FN1 RELL1 PCGF1 TMEM150C CNN3 BDP1 ADAM32 HIF1AN PRICKLE1 OGFOD3 DMXL1 FGGY DRP2 CMYA5 DUSP18 PI15 SLC16A3 RIOK3 CLGN TUT7 IRF7 KCNN3 VCAN MDP1 ZBBX PCDH7 TVP23C ACSL5 MGA TOR1A TEAD1 NME4 ARMCX6 LTBP2 BMF NF1 RPS6 SKAP2 PRIMA1 TCAF2 CCDC12 BHLHE40 MORC4 IFITM2 CEMIP2 ABCA1 PDE5A SETMAR SMPDL3A IKZF2 NOTUM ITPRIPL2 CBX5 CCSER1 PEG10 SLC4A5 BTBD8 DPH2 COA7 HK1 RALGAPA2 MT-ND1 KRT20 TMCO4 AP4E1 ZNF19 RTKN2 GPR15 SMAD3 TPH1 AP1AR BST2 RIOX2 ANKFN1 LAMC1 ENPP5 EPC2 PITX3 CA12 MACF1 IQUB POTEE GPR155 EEA1 MBNL3 IL17RB TLR1 DISP2 AHNAK ARHGAP31 TBC1D16 ZP3 BTAF1 COL9A2 ZNF28 SGO2 FER CCL5 LDLRAD4 ZNF581 DDHD1 NHLRC2 RPL34 SPHK2 PIK3IP1 IL18BP CFB ADD3 TMEM109 MARVELD3 RPL13A ABTB3 PKN3 STX17 ZCCHC12 TMEM63A NNT NOP56 SLC9B2 MAD2L1BP HLA-DPA1 CABIN1 CAMK1D KCNIP3 SRSF3 CHMP4C ZNF484 FRAS1 SNU13 MED12L HSD3B7 NOP53 MCM7 SLC35F5 H1-0 ANKRD20A1 GJA1 GABRQ NDUFAF4 SCN3B SYNJ1 ABHD8 CLHC1 SLC25A38 SLCO1B3 DDIT4 IL18R1 TANC1 RCBTB2 NLGN3 NR6A1 APOL6 NEB RSPO4 GAR1 KCTD11 AAK1 GDF15 MOSPD1 PLEKHM3 ZFYVE28 FOXP2 PRMT6 GXYLT2 MIDEAS OSGIN1 NCR3LG1 BLTP1 SRSF7 SHISA9 ABCC9 CEBPD ZIC5 EPN3 CHCHD5 DNAI3 DDIT4L DLX1 IL6R TCP11L2 GOLGA8O KLRC4-KLRK1 MPP7 ZNF774 ZNF441 MAP3K6 TMEM8B CD33 HAS3 NACA RAPGEF4 CTRL SMAP2 NT5C3A SYT12 PRR11 RPS19BP1 APEX1 TMOD2 USF2 RARG PLEKHO1 KGD4 CLCF1 AGPAT5 KCTD16 ERCC6 GCLM HPCAL1 TPPP MTHFS ABCA5 LAMA2 PCSK9 P4HA2 SESN3 KMT2A HOMER3 SRPX2 CDKN2B CMTM3 NR4A3 ZNF611 DRD1 HEATR5A FANCB IER5L ANK2 TFCP2L1 ACBD7 MRTFB HIPK2 ADAMTS10 COL6A3 SRSF2 STX1A OTUD7A IMP4 PURA PFKFB4 HDGF ARHGAP24 VIM SERPINI1 DOCK11 MSX2 PHF23 MUC16 ADNP TTLL11 RAB3B GRAMD1B DENND4C KRT23 MICOS13 DPM3 SEC14L5 HSPA8 DENND2C NUFIP1 MAP1A NDUFA1 TNS3 PRKACB FDX2 RNF220 TMC8 MRPS17 E2F5 MRPL23 TMEM201 ABCA12 TSPAN1 SERTAD1 HYI C21orf58 SELENOS NME2 BUB1 GTF3C6 UTRN EFHC1 LRRC37A BCOR KLHL11 THAP11 PPIL1 TTC22 ANXA3 ST6GALNAC2 ANGPTL4 USE1 ANKLE1 TMEM97 SLC29A2 FPGT-TNNI3K AFF1 HOMER2 WNT10B TRIB1 WDPCP TTC21B LRIT3 BIRC6 LIPE B4GALNT4 XPR1 STAT4 HOXC8 NABP1 ANLN ADAMTS15 LENG9 MCM6 ZSWIM8 PARP9 MEX3A KLF8 NDRG1 CXorf38 DPYSL4 PLK2 UQCC3 CASTOR2 SIGMAR1 ZNF426 SEC14L2 ITGAE STC2 BCLAF3 CAP2 KALRN VGF SORD PLCE1 ZNF224 RPS11 GLRX DYNC1H1 RAPGEF6 SMG1 ZSWIM5 APOLD1 SMARCA2 SLC4A3 MUC12 KCTD15 DYNC2H1 ZNF852 MS4A15 H2AZ1 USP35 ZSCAN30 APOBEC3G C4orf36 ZDHHC20 STC1 SH3PXD2A SLC31A1 HOXB7 SRRT RFESD BIVM-ERCC5 KBTBD8 CYSLTR1 FAM219B TNRC6B PADI2 OR51B4 ENTPD7 IL27RA HEG1 LHX4 RCN1 SERF1B SYNPO2 GPR160 ARK2C ZMYM6 TRAF1 CXCL1 FSIP2 PDE4C ULK4 POTEI CCDC191 LRATD2 AGO2 KRTAP2-3 ITPR2 MCM5 ASTN2 MRPS6 CDH8 NFKB2 XYLB ADM USP34 MAP3K2 ONECUT2 GAS2L3 SBNO1 TSPAN2 SYNJ2 MIDN SORBS1 NCOA3 NBEA HUWE1 TNFSF4 P4HA1 SLC60A2 TUBB4B PDZD8 ID2 STIL EVA1B KLRC4 MDGA1 EPOR
